Paper: PMC9460153
Gene lists read by software from the paper's tables and supplementary files (Rummagene). Names were converted to human gene symbols, whatever the organism studied; row order is not kept.

Column: mmc1.docx-0-Gene
Caption: Supplementary Tables 1-4
Genes (5): BRAF KRAS ALK EGFR ROS1
